Gene lists read by software from the paper's tables and supplementary files (Rummagene). Names were converted to human gene symbols, whatever the organism studied; row order is not kept.

Genes (15): HDAC9 SIRT3 HDAC5 SIRT4 SIRT5 HDAC2 SIRT2 HDAC7 ST6GALNAC4 HDAC10 HDAC3 SIRT7 HDAC8 LEF1 SIRT6
Column: 41420_2025_Article_2859.nxml-Table_2-Unnamed_0

Paper: PMC12789129
